Paper: PMC9513419
Source: Rummagene, which extracts columns of genes from supplementary tables. Genes are given as human symbols even where the study used another organism, and not in the table's order.

Column: DataSheet_1.docx-0-Alternate_Nomenclature
Caption: ExoDisc method, and 5 μg of EV protein was used for proteome analysis ( **Supplementary Tables 1**)  Click here for additional data file
Genes (10): BMPR1B, CDH11, CDH13, CDH3, CDH4, CHL1, EGFR, ITGA3, ITGA5, PODXL2

Column: DataSheet_1.docx-1-Alternate_Nomenclature
Caption: ExoDisc method, and 5 μg of EV protein was used for proteome analysis ( **Supplementary Tables 1**)  Click here for additional data file
Genes (16): A2M, JAM3, KDR, MCAM, NECTIN4, NTM, PODXL, SCARF1, SCARF2, SDC1, SDC4, SEMA3A, STC1, TFRC, VCAM1, VIM

Column: DataSheet_1.docx-2-Alternate_Nomenclature
Caption: ExoDisc method, and 5 μg of EV protein was used for proteome analysis ( **Supplementary Tables 1**)  Click here for additional data file
Genes (10): ACE, ADAM10, ADAM8, AR, BCAM, BSG, CD40LG, CXCL8, LGALS1, LGALS3

Column: DataSheet_1.docx-3-Alternate_Nomenclature
Caption: ExoDisc method, and 5 μg of EV protein was used for proteome analysis ( **Supplementary Tables 1**)  Click here for additional data file
Genes (15): A2M, F11R, IL1R2, ITGB1, ITGB2, ITGB3, ITGB4, ITGB5, ITGB6, LY86, OLR1, SPP1, TFRC, TNFRSF1B, VIM
